Paper: PMC9858260
Source: Rummagene, which extracts columns of genes from supplementary tables. Genes are given as human symbols even where the study used another organism, and not in the table's order.

Column: diagnostics-13-00181.nxml--Gene_Symbol
Caption: The detected gene variants of both the primary GBM and metastasis are listed in **Table 1**  List of gene alterations detected by the NGS sequencing of the primary and metastatic GBM. Genetic alterations are separated based on their occurrence in the tumor samples. Yellow highlighted genes are genetic alterations shared by both primary and metastatic GBM. Altered genes identified only in the primary GBM are labeled orange. Altered genes detected only in the metastatic GBM are labeled redTP53PTENRB1DHFRMETINPP4BCTNNB1CDK6BRAFDNMT3ACSF1RCARD11EP300NF1CREBBPNOTCH3ARID1AMTOREGFRCHEK1CDK4SLX4RAD51C
Genes (23): DNMT3A, SLX4, NOTCH3, EP300, RAD51C, RB1, MTOR, CHEK1, CTNNB1, NF1, ARID1A, DHFR, BRAF, CREBBP, INPP4B, CARD11, PTEN, EGFR, MET, CDK6, CSF1R, CDK4, TP53
